Paper: PMC7546499
Gene lists read by software from the paper's tables and supplementary files (Rummagene). Names were converted to human gene symbols, whatever the organism studied; row order is not kept.

Column: pone.0240308.s003.doc-0-KO_name
Caption: obtained 32 differentially expressed genes in the S vs. F groups (Fig 4 and **S3 Table**)  The data of DEGs in the S vs. F groups of hybrid mandarin fish.(DOC)  Click here for additional data file
Genes (9): ACACA, ATP4B, CA2, CCNA2, CCNE1, CDC25B, FASN, IGFBP1, SKP2

Column: pone.0240308.s003.doc-0-KO_name_1
Caption: obtained 32 differentially expressed genes in the S vs. F groups (Fig 4 and **S3 Table**)  The data of DEGs in the S vs. F groups of hybrid mandarin fish.(DOC)  Click here for additional data file
Genes (9): ACACB, ATP6V1E1, BUB1, CCNB1, CDC45, CDK1, GADD45A, MYC, SLC12A7

Column: pone.0240308.s003.doc-0-KO_name_2
Caption: obtained 32 differentially expressed genes in the S vs. F groups (Fig 4 and **S3 Table**)  The data of DEGs in the S vs. F groups of hybrid mandarin fish.(DOC)  Click here for additional data file
Genes (7): BUB1B, CCND2, CDC20, DMBT1, PLK1, SLC4A1, TTK
